Paper: PMC7382972
Gene lists read by software from the paper's tables and supplementary files (Rummagene). Names were converted to human gene symbols, whatever the organism studied; row order is not kept.

Column: tkaa014.nxml--Unnamed_0
Caption: expression at POD 0. The primer sequences and each annealing temperature are listed in **Table 1**  List of polymerase chain reaction primer sequences\documentclass[12pt]{minimal} \usepackage{amsmath} \usepackage{wasysym} \usepackage{amsfonts} \usepackage{amssymb} \usepackage{amsbsy} \usepackage{upgreek} \usepackage{mathrsfs} \setlength{\oddsidemargin}{-69pt} \begin{document} }{}$\mathrm{TGF}\hbox{-} \beta 1$\end{document}VEGFAa-SMAPDGFCXCL-5iNOSIL-6CD163IL-10CD31COX-2GAPDH
Genes (7): CD163 GAPDH IL10 IL6 PECAM1 PTGS2 VEGFA
